Source: Rummagene, which extracts columns of genes from supplementary tables. Genes are given as human symbols even where the study used another organism, and not in the table's order.

Genes (5): SLC2A9 DRD2 AREL1 LPIN3 ZC3H7B
Column: NIHMS2115889-supplement-2.xlsx-ST5-Unnamed_6

Genes (7): DLST SLC2A9 HLA-DMA COMMD7 EMILIN3 CSDC2 ANKK1
Column: NIHMS2115889-supplement-2.xlsx-ST5-Unnamed_8

Genes (13): COQ10B MYPN CHD7 SYT4 MAPK12 CRB1 L3MBTL2 BPTF RERE PXDNL ADK TMPRSS5 RPS6KL1
Column: NIHMS2115889-supplement-2.xlsx-ST6-Unnamed_6

Genes (14): ADK RERE CD302 XPNPEP3 SYT4 KDM1A DENND1B MAPK12 RPS6KL1 BPTF SYNE2 CHD7 PCMTD1 TMPRSS5
Column: NIHMS2115889-supplement-2.xlsx-ST6-Unnamed_8

Genes (16): ESR2 CHD7 RERE SPPL3 MYO18A DNMBP SORCS3 OLFM4 NFAM1 AUTS2 SPCS3 LPIN3 MAPK12 DTL DENND1B L3MBTL2
Column: NIHMS2115889-supplement-2.xlsx-ST7-Unnamed_6

Genes (23): OLFM4 AUTS2 NFAM1 XPNPEP3 RERE ZNF608 DENND1B SENP6 TRMT61A MAPK12 DNMBP PPP2R5A MYO18A LY75 SORCS3 ESR2 MEF2C TMEM161B SPPL3 HNRNPR EMILIN3 CHD7 SPCS3
Column: NIHMS2115889-supplement-2.xlsx-ST7-Unnamed_8

Genes (8): PFDN1 SSH2 RPS6KL1 PIPOX CHD7 MAPK12 SPPL3 RFTN2
Column: NIHMS2115889-supplement-2.xlsx-ST8-Unnamed_6

Genes (14): SPPL3 SSH2 RANGAP1 RPS6KL1 CYSTM1 COMMD7 MAPK12 TRMT61A CHD7 MEF2C SRA1 HNRNPR MYO18A PLCL1
Column: NIHMS2115889-supplement-2.xlsx-ST8-Unnamed_8

Genes (11): DENND1A ZC3H7B SLC2A9 PMFBP1 DCC CHD7 RSRC1 DCDC1 RERE PIPOX PFDN1
Column: NIHMS2115889-supplement-2.xlsx-ST9-Unnamed_6

Genes (18): DLST RERE LY75 MYO18A CYSTM1 DENND1A MPPED2 SLC2A9 CHD7 HP EMILIN3 HACE1 KAT2B ZNF326 RSRC1 TRMT61A CSDC2 DCC
Column: NIHMS2115889-supplement-2.xlsx-ST9-Unnamed_8

Genes (12): MAPK12 DENND1A RSRC1 AREL1 SLC2A9 CHD7 DCC PIPOX RERE DCDC1 SSH2 PFDN1
Column: NIHMS2115889-supplement-2.xlsx-ST10-Unnamed_6

Genes (18): RSRC1 DLST CHD7 TRMT61A RERE KAT2B MAPK12 DCC SLC2A9 MPPED2 MYO18A IQCJ LY75 SSH2 CYSTM1 DENND1A EMILIN3 HACE1
Column: NIHMS2115889-supplement-2.xlsx-ST10-Unnamed_8

Genes (5): NOX4 ESR2 KDM1A XPNPEP3 LY75
Column: NIHMS2115889-supplement-2.xlsx-ST12-Table_S12_Drugs_targeting_the_top_genes_implicated_by_our_conjFDR_analyses

Genes (25): XRCC6 FCF1 AREL1 ZHX3 TOB2 COMMD7 DLST CHADL DRD2 NOX4 MEI1 RANGAP1 ACO2 YLPM1 PHF5A POLR3H SNU13 SLC2A9 ZC3H7B LPIN3 CCDC134 PROX2 C20orf203 RPS6KL1 TEF
Column: NIHMS2115889-supplement-2.xlsx-ST13-Unnamed_5

Genes (53): DLST ADK MEI1 C17orf58 CHADL DNA2 HSPD1 MAPK12 HTR1D SYT4 SLC25A16 BPTF PXDNL FCF1 RPS6KL1 RUFY2 MYPN CCDC134 SPPL3 SLC25A17 TMPRSS5 CRB1 RFTN2 ST13 ZC3H7B XPNPEP3 RBX1 RANGAP1 LUZP1 PCMTD1 CHD7 MTHFD1 EP300 MCHR1 PLCL1 PHF5A TOB2 TEF SF3B1 BAZ2B L3MBTL2 YLPM1 POLR3H XRCC6 RERE SNU13 ACO2 COQ10B HNRNPH3 LACTBL1 PROX2 AREL1 TUBGCP6
Column: NIHMS2115889-supplement-2.xlsx-ST14-Unnamed_5

Paper: PMC12646636
